Paper: PMC3074238
Gene lists read by software from the paper's tables and supplementary files (Rummagene). Names were converted to human gene symbols, whatever the organism studied; row order is not kept.

Column: v1.xml-TABLE_2-Unnamed_0
Genes (6): CD34, CDH5, CXCR4, KDR, MCAM, PECAM1
